Gene lists read by software from the paper's tables and supplementary files (Rummagene). Names were converted to human gene symbols, whatever the organism studied; row order is not kept.

Genes (5): ALB IL6 STAT3 TNF VEGFA
Column: 12906_2025_Article_4752.nxml-Table_5-Gene_name; 12906_2025_Article_4752.nxml-Table_6-Affinity_kcal_mol

Paper: PMC11755892
